Source: Rummagene, which extracts columns of genes from supplementary tables. Genes are given as human symbols even where the study used another organism, and not in the table's order.

Genes (5): PSMA8, USP8, PSMB2, USP17L2, ATG10
Column: WJCO-15-434.nxml-Table_2-Gene

Paper: PMC10989257
